Source: Rummagene, which extracts columns of genes from supplementary tables. Genes are given as human symbols even where the study used another organism, and not in the table's order.

Genes (8): MPV17 IL6ST LMNA NSD2 MRE11 MECR TBCK TMEM94
Column: lqag016.nxml-Table_1-Gene

Genes (10): FOXP1 TOM1 PANK2 MFAP5 NEK9 PPP1R12A IMPDH1 RPS19 ELN ARSB
Column: lqag016.nxml-Table_2-Gene

Paper: PMC12891912
